Paper: PMC6555741
Source: Rummagene, which extracts columns of genes from supplementary tables. Genes are given as human symbols even where the study used another organism, and not in the table's order.

Column: 12986_2019_366_MOESM1_ESM.xlsx-Supplementary_Table_S2-Gene_symbol
Caption: (5 mL) in the early morning. The blood was centrifuged at 3000 g for **1**  Table S1. PCR primers for quantitative real-time PCR. Table S2. Differentially expressed mRNAs (DEGs). Table S3. Differentially expressed miRNAs (DEMis). Table S4. Differentially expressed lncRNAs (DELs). (XLSX 113 kb)
Genes (633): A4GALT, ABCA6, ABL1, ABRA, ACAP3, ACBD3, ACOT4, ACVRL1, ADAMTS16, ADAMTS6, ADAMTSL2, ADGRL3, ADSS2, AIRIM, AKT3, ALDH1A3, ALDH3A2, ALOX15B, ALS2, AMACR, ANK2, ANKRD10, ANKRD34C, ANKRD35, AP1S1, AP4B1, APC2, APOL6, AQP8, ARL13B, ARNT, ART4, ASCL5, ASPH, ATF6B, ATF7IP2, ATG16L2, ATG7, ATP1B2, ATP2B1, ATP2B2, ATP6V0A2, ATP9A, ATRN, ATXN2, ATXN7L1, AUH, BCL2L11, BCL2L14, BDP1, BEX1, BLM, BLTP3B, BNC2, BOD1, BPNT2, BSDC1, BTBD7, BTNL9, C11orf52, C1GALT1, C22orf23, C3orf38, C5orf24, C9orf72, CACNA1E, CALML3, CAPRIN1, CAPS2, CARD18, CARS2, CASZ1, CCDC148, CCDC171, CCDC175, CCDC181, CCDC40, CCDC70, CCDC88B, CCIN, CCKBR, CCL23, CCSAP, CD34, CDH10, CEACAM21, CELSR2, CEPT1, CETP, CFAP126, CFAP141, CFAP210, CFAP58, CFL2, CGN, CGRRF1, CHST15, CISD1, CLCA2, CLEC4G, CLK4, CMTM4, CMYA5, CNDP2, CNNM3, COBLL1, COG4, COL7A1, COPRS, COX10, COX6B2, CPB2, CREBZF, CRHR1, CRMP1, CRY1, CSF1, CTDNEP1, CTPS1, CTSG, CX3CR1, CXorf51B, CYP11B2, CYP2U1, DAAM1, DCBLD2, DCLK1, DCLRE1C, DCN, DDAH1, DDX25, DEFA1B, DEFB123, DEGS1, DENND5B, DENND6A, DGCR6, DHX35, DIAPH2, DIDO1, DISP3, DKK1, DLG1, DLGAP5, DMKN, DNAH12, DNAH14, DNHD1, DOC2A, DPH5, DPP9, DPY19L3, DPY19L4, DPYSL4, DRC12, DRD3, DRG2, DUSP1, DUSP3, EDA, EDF1, EIF3A, EIF5B, ELAC1, ELFN2, ELMO2, ELSPBP1, EML4, EPB41L2, EPHX4, ERBIN, EXOC5, F10, FA2H, FAM187B, FAM227A, FAM53B, FAM81A, FBXL4, FBXW10B, FER, FGF5, FGFR3, FHIP2A, FKBP3, FLYWCH2, FMNL2, FOXL1, FOXP2, FOXQ1, FRAS1, FSIP1, FXN, FXR1, FYB1, G6PC2, GABPB1, GABRB1, GALNT7, GALNT9, GBA1, GBP4, GHITM, GJB6, GLRB, GNL3, GNS, GPALPP1, GPAT4, GPC6, GPD1, GPR12, GPR68, GPRC5C, GRIA4, GRIN2A, GSTM4, GTPBP1, GYS2, H2BC9, H3-5, HDAC2, HDC, HERC4, HERPUD2, HHIPL2, HIBADH, HIC1, HLA-DQA2, HMBOX1, HNF1A, HNRNPA2B1, HOXB8, HOXC12, HOXD13, HS2ST1, HS3ST1, HSPB7, HYAL1, HYDIN, ICOSLG, IDNK, IFT57, IGFBP5, IL13RA1, IL26, IL33R, ILDR2, INMT, INPP4B, INSYN2A, INTS10, INTS7, IPMK, IQCK, ITGAD, ITIH4, JAG2, KANK2, KATNAL1, KCNA1, KCNE4, KCNG3, KCNH8, KCNJ16, KCNMB2, KCTD7, KDM4C, KHDRBS1, KHSRP, KIF16B, KIF1B, KIF22, KIF26B, KIF4A, KIR2DL4, KLHL21, KLHL6, KLK7, KLRG2, KRABD5, KRI1, KRT25, KRT6C, LALBA, LARP6, LBR, LDB2, LDLRAD4, LHFPL6, LIMA1, LINGO4, LNPK, LONRF2, LOXL1, LOXL4, LPA, LPAR6, LRRC28, LRRC31, LRRC4, LYZL2, MACC1, MAK, MAOB, MARS2, MAS1L, MBL2, MDM4, MED18, MEI1, MEOX1, MGA, MIGA1, MKRN3, MMP13, MMP9, MOG, MRPL12, MRPL42, MS4A3, MSI2, MST1R, MTOR, MUC6, MYBPH, MYH7B, MYO10, MYO1D, MYO7A, MYO9A, NACA2, NAPEPLD, NCOA6, NCS1, NDC1, NDUFAF6, NEGR1, NFAT5, NIPSNAP3B, NMD3, NME9, NOC3L, NOL7, NPAS3, NPIPB5, NR1I2, NR2C1, NR3C1, NRCAM, NRDE2, NTSR1, NUCB1, NWD1, OR2S2, OR4E2, OR4N4, OR5D13, ORC2, OTUD7A, P3H2, PADI2, PALM2AKAP2, PALM3, PAPLN, PARP11, PARPBP, PAWR, PCBD2, PCDH1, PCSK5, PDE1C, PDE6B, PECAM1, PER2, PFDN2, PGAM4, PGAP1, PGF, PGK2, PGR, PHLDA1, PI4K2A, PIK3R4, PIKFYVE, PITPNA, PITPNB, PIWIL2, PLCB4, PLCL1, PLD2, PLK1, PLPPR5, PML, PNMA2, PNMA6A, PNPLA6, POC1A, POPDC2, PPP1R12B, PPP1R1A, PPP1R9B, PPP3CB, PPP3R1, PRAMEF7, PRKACB, PRUNE2, PSENEN, PSMD2, PTCHD1, PTH, PTPDC1, PTPN11, PTPRU, PURA, RAB11FIP4, RAB3D, RAD9A, RANBP9, RAP2B, RBBP6, RBM15, RBM34, RBM39, RBM4B, RDH16, RDH5, RERE, RETREG3, RFESD, RGL3, RGS2, RINT1, RIPOR2, RNASEL, RNF112, RNF133, ROS1, RPL41, RPS17, RRAGD, RRM2, RRP1B, RTEL1, RTL3, RTL6, RXRA, RYK, SAMD15, SCAMP3, SCD5, SCML2, SCN2B, SCRT2, SCUBE1, SEC22B, SELENOP, SEMA5A, SERP1, SERPIND1, SGPL1, SH3RF2, SHARPIN, SHROOM1, SIPA1L3, SKIDA1, SLC12A3, SLC15A2, SLC16A14, SLC25A21, SLC27A6, SLC35A4, SLC38A6, SLC39A1, SLC39A11, SLC5A8, SLC7A13, SLIT2, SMCP, SMG8, SMURF1, SOCS2, SOS2, SOSTDC1, SOX14, SP3, SPAAR, SPAG9, SPEM1, SPICE1, SPMIP10, SPMIP8, SPPL2C, SPTSSB, SRI, SSX3, ST8SIA3, STAM2, STK17B, STK3, STK32C, STS, STX16, STXBP4, SUN1, SYCE2, SYT1, SYT3, SYT7, SYTL2, TAF4B, TAMM41, TANC1, TARS3, TAS2R10, TASOR2, TBC1D19, TBCD, TBX18, TBX19, TBX2, TCF7L2, TECRL, TEF, TEP1, TERT, TET1, TEX12, TGFBR1, THY1, TIFA, TIMELESS, TLCD4, TLE2, TLR5, TMCO4, TMED2, TMEM102, TMEM125, TMEM130, TMEM134, TMEM181, TMEM184A, TMEM250, TMEM26, TMEM64, TMEM65, TMPRSS6, TNPO3, TPH1, TRADD, TRIM16, TRIM24, TRIM42, TRIM54, TRMT2B, TRNAU1AP, TRPV3, TSLP, TSPAN1, TSR1, TUBGCP3, TUBGCP5, TUSC1, TYW3, UBASH3A, UHRF1, UPK1B, UQCC2, URGCP, USP16, USP17L2, USP51, UTP20, VEGFD, VPS37A, VSTM1, WDFY2, WDR25, WDR26, WDR33, WDR72, WFS1, WNT2B, XPNPEP3, XPO7, XTBD1, YTHDC1, ZBED4, ZBTB12, ZBTB38, ZBTB41, ZBTB5, ZFP28, ZFP41, ZFX, ZIM2, ZMAT4, ZNF12, ZNF138, ZNF175, ZNF227, ZNF268, ZNF281, ZNF302, ZNF334, ZNF343, ZNF354C, ZNF383, ZNF419, ZNF445, ZNF462, ZNF490, ZNF518A, ZNF546, ZNF557, ZNF561, ZNF587, ZNF596, ZNF624, ZNF630, ZNF676, ZNF681, ZNF683, ZNF69, ZNF701, ZNF721, ZNF764, ZNF786, ZNF79, ZNF805, ZSWIM8, ZUP1

Column: 12986_2019_Article_366.nxml--Gene
Caption: 3 a to c. When used the STRING database to analyze, 307 nodes and **1**  Identification of the hub genes by MCODE analysisKIF16BKIF1BKIF22KIF26BKIF4ARINT1TMED2ATG7C9orf72CD34CDH10CHST15CSF1CX3CR1CXCL2CXCR4FBXL4HERC4HNF1AJUNKCTD7KLHL21LPAMBL2MMP13MMP9PTGS2RBBP6SMURF1SOCS3SYT1TCF7L2TERTWDFY2CTPS1GNL3KRI1NMD3NOC3LRBM34RRP1BTSR1CD69CD83DUSP1HBEGFIL1BIL8MTORNR3C1OSMPGFPGR
Genes (53): ATG7, C9orf72, CD34, CD69, CD83, CDH10, CHST15, CSF1, CTPS1, CX3CR1, CXCL2, CXCL8, CXCR4, DUSP1, FBXL4, GNL3, HBEGF, HERC4, HNF1A, IL1B, JUN, KCTD7, KIF16B, KIF1B, KIF22, KIF26B, KIF4A, KLHL21, KRI1, LPA, MBL2, MMP13, MMP9, MTOR, NMD3, NOC3L, NR3C1, OSM, PGF, PGR, PTGS2, RBBP6, RBM34, RINT1, RRP1B, SMURF1, SOCS3, SYT1, TCF7L2, TERT, TMED2, TSR1, WDFY2
